Paper: PMC5177873
Source: Rummagene, which extracts columns of genes from supplementary tables. Genes are given as human symbols even where the study used another organism, and not in the table's order.

Column: srep39707-s2.xls-CE_results_ability-Gene
Caption: Supplementary Data
Genes (1387): ABLIM1, SFXN3, ACOD1, IL13, C6orf163, ENPEP, TSTD3P, XPNPEP1, ALPK1, FAM241A, SLC10A4, TRIM10, PCGF5, PSD, RFPL4B, CXCR4, RPP21, PHOSPHO2, GALNT3, OSTC, MZT2A, GABRA2, ZDHHC17, NANOS1, IFNA2, PAX8, KBTBD13, NDRG1, ZDHHC6, IFIT1, HACD3, GJA10, HIRA, LAMA4, DARS1, ITGB6, TTLL5, PPIL2, SPACA1, GALNT7, ACAD9, ADNP2, GP1BB, CCDC172, DCLRE1A, PPM1K, GLIPR1L2, CCN4, ADCY8, FLVCR2, KIAA0825, DHX16, KCNT2, PUM1, KCNIP2, RPL19, JPH1, GBF1, CCDC188, SETD4, MMRN1, LGI1, UBE2W, EFCC1, TRHDE, R3HDM1, SLC4A10, SLCO1A2, PTPDC1, TES, PI15, LDB3, STK32C, TMEM196, MAML2, C10orf88, MDH1B, CCDC74B, GSX2, LDLRAD4, RAPGEF5, ACKR3, CALHM3, NAP1L5, RPEL1, MCIDAS, SULF1, POU2AF1, KATNAL2, NCK2, CLTCL1, FGFBP3, FGF8, AVP, ASPH, SPATA18, HFE, SLK, SSB, ANKRD30BL, HTR7, CCNT2, ABCC2, CBR1, FYN, FKRP, HS3ST5, RAB7A, LASP1, TBC1D12, SCN1A, SLC68A1, ACSM6, EYA1, SERPIND1, UBE2D3, MAP2K1, SEC24B, ACOT7, DYNC1I1, IFNA17, B3GALT1, GLUD1, GLIPR1, FGF1, GRIN2A, NT5E, HERC3, MTUS2, RDH10, TG, IER3IP1, BANK1, KRTAP5-11, TRAPPC3L, ATAT1, CD8B2, LRIT3, TIAL1, GPR22, BAG3, THAP5, PDCD7, ORC3, GRIN2B, ZGRF1, YDJC, FRAT2, PIK3C3, ZFHX4, SNAP29, CASP8AP2, ZCCHC10, ELAVL2, MDC1, CNGA1, RPL22, GATA2, LRRIQ3, SLC25A18, LY96, UBE2J1, RBMS1, SLC15A2, UBE3D, FAT2, CWF19L1, SLIT1, ANKRD2, SCFD2, CLVS1, ARMC7, RNF39, CFAP53, BMPR1A, MAP2K2, UGGT2, GLIPR1L1, GUF1, RASL11B, CNR1, BACH2, EFR3A, KRTAP5-8, CD302, PDLIM5, CDC20B, DPP8, SCD, FAM168B, NEUROG2, FGFR2, SV2B, RTL10, LCT, TUBA8, NSUN7, DDIT4L, KCMF1, MICAL3, CUZD1, NRM, ANK2, FCHSD1, OCIAD1, IFNA7, HECTD2, DACT3, NMU, ACSL5, MLLT10, CAAP1, IFIT2, C10orf95, STAU2, EXOSC1, LTA4H, LZTR1, RELL2, SNCA, ATXN7L3B, HLA-E, TRMT2A, PPP1R1B, LAMB4, SEMA4G, SLCO5A1, EIF4E, SYNJ2, FIGN, ARMH3, ACTL8, DMRT3, CERS6, DMRTA1, FOXP2, MOB3B, KCNB2, MRPS28, TAAR9, TRIM39, SEC23IP, SOWAHA, PDZD8, MEPE, CISD2, YPEL1, FBLN7, LZTS2, ADGRV1, NR3C2, VGLL2, KCNK18, RIMBP3C, KRTAP5-7, ATAD1, AFAP1L2, LRRC27, ENO4, PRPF40A, TUBE1, CORIN, ORC2, TMEM191B, ENTPD7, PTPN18, BCHE, COX15, DPP10, MAPK10, TMSB10, FRAT1, HTR1E, NHLRC2, IL36RN, CFC1, SLC24A2, GPR63, PPP1R10, TIGD2, SERAC1, KAZALD1, FBXO47, TPD52, RIPPLY2, BMPR1B, FOXP1, RNLS, ADRA1D, SESN3, PAPSS1, RND3, ACMSD, HDHD2, SKOR2, SLC39A8, GFOD1, CILP, SLC14A1, INA, PLEKHO2, CCDC71L, MYO1D, HHLA1, RPN1, AKIRIN2, IL1B, SFR1, KCNC2, TMEM163, PIGY, RHBDL3, HOGA1, IGLL1, G6PC2, DELE1, DNAJB9, RIT2, HELLS, RBPMS2, OPN4, KIT, SLC25A1, RBP4, DCUN1D4, PARD6G, TBX1, SLCO1B1, DPCD, LRRTM3, RSPH4A, IER3, RGPD3, LAMB1, PDE6C, TUBB, CDKN2A, TMEM71, HERC6, PEX26, TKTL2, PDCD4, CENPE, DRD4, GAS7, DOCK5, DMRT1, OR9I1, ATE1, FIP1L1, GIMD1, SUZ12, SORBS1, TRIM39-RPP21, DNMBP, TEK, OPALIN, TPH2, COBLL1, RNF207, TANK, SGMS2, PTPRR, COL10A1, NPNT, IFNA21, TSPYL1, COQ3, SLC25A28, MYOF, BCL2L13, BZW1, GNRH1, UGT8, IFNA14, LY75-CD302, STAMBPL1, CXXC1, OC90, KCNIP1, SPMIP5, CHCHD5, ZNF292, VAX1, C4orf17, HK1, GJB7, THAP7, PYROXD2, ZUP1, LOXL4, DYTN, H2AZ1, CFI, TGFB3, COL25A1, RBBP9, CLOCK, HPGDS, EEFSEC, PDE1A, SKA1, PPP3CA, MRPS18B, ME1, ADIRF, DOP1B, SLC18A2, MARCKS, PDZD2, RPL34, CCNC, ARHGAP19, QTMAN, CFAP92, KCTD12, LCOR, BORCS7, CASP3, NRAP, TNKS2, TMEM242, NT5C2, POLL, MANEA, SMIM26, TBX18, EPHA7, SETBP1, TMEM70, GNB1L, METAP1, IL36A, GPRIN3, ARL5C, HBP1, PLA2R1, LANCL1, TAC1, FRRS1L, TBC1D15, GGTLC3, SULT1C4, MTMR2, CDR2L, IL7, ADA2, IAPP, ADH4, C4orf36, DRC1, PI4K2A, GRIN3A, XKR3, KIF3A, ATP5PD, PCDH1, RGPD4, KCTD3, GRK5, TXNRD2, GPAM, RBM20, GPR160, CFAP210, SMARCAD1, CREBZF, ADH1B, SULT1C2, SLC14A2, PRKD2, CDCA2, NUTM2A, GSTO1, LEF1, IFNE, SPG21, LASP1NB, SLC16A12, TTK, RAB6C, AMER3, CCDC148, PRR3, TFAM, PLEKHB2, GFRA1, TMEM191C, MMS19, DAAM2, CYP2C8, IBTK, FBXL15, GPRC6A, OTOP3, FEM1C, TENT5A, PKP4, DUSP5, ANKDD1A, SCARF2, GNL1, PCDH12, TSPYL4, EMX2, ELOA2, NFKB1, MARCHF7, OR9Q1, IFNA13, PNLIPRP2, ASAP1, ADRA2A, PNLIPRP1, PLGLB2, SFRP5, PIK3CG, BBIP1, ADH1C, ELOVL4, UFD1, KCTD8, HMGXB3, RBFOX1, CUEDC2, AMDHD1, NFXL1, ROS1, ADH6, OTOP2, FAM162B, DENND10, HPS1, SH3BGRL2, FAM24A, UTP6, GRXCR1, CHIC2, DMP1, THSD7B, AS3MT, TAF5, SRD5A3, HERC5, TRPA1, CWH43, PYURF, IL36B, CUTC, CFAP43, TRUB1, YIPF7, GRIN3B, SLC6A4, PRDM14, MRPL58, EPG5, ARHGAP23, SCN7A, NAALADL2, USP7, CRKL, COX7B2, R3HCC1L, RNGTT, KCNK2, DNAJC19, ABCF1, RGPD8, PPP1R18, IL4, CYP26A1, BAZ2B, PEX2, POTEJ, TUSC1, MDN1, LDB1, HAPSTR1, FXR1, CALHM1, HIF1AN, FBXL20, ENPP3, PIP4K2B, RGS10, POU5F2, CKAP2L, GDE1, NDUFB8, AVPI1, CREB1, UBR3, ARHGAP24, KCTD2, TMED7-TICAM2, KYNU, PCDH15, NDUFAF4, KDR, MYL1, PPA2, ADGRF3, CCDC186, CHUK, WDR11, GSC2, CEP162, ZBTB10, KRTAP5-10, GAB4, NEB, FHL5, COL12A1, HKDC1, IL1A, CLK1, PRDM13, KLHL22, FPGT, ENTPD1, FAABTP, IL37, GRID1, HS6ST3, SLC9B2, CLN5, MZT2B, TSSK2, RAD50, REV3L, PLEKHA1, HLA-G, POLR1H, ARHGEF4, COPRS, LY75, DGCR6, TERF1, SUFU, NT5DC4, ST3GAL1, POLR1F, ZC3H8, TRIM15, RASL12, CYTIP, PTGIR, HID1, CASP8, DUS4L, ACTR1A, CH25H, UBTD1, CCT8L2, KIF20B, UBAP1L, STAM2, MICU3, KBTBD11, XYLT1, IGDCC3, PNISR, TRMT10A, ZNF518A, CARHSP1, DROSHA, CASP6, WWC1, GALNT13, SMPD4, GRID2, MXI1, VLDLR, CENPF, FAS, ACTA2, IL17RA, MORN4, OAZ2, EQTN, HMGN3, SHOC2, NAP1L1, PTPN14, CLDN5, RHOT1, FAM24B, DGCR8, ARID2, FBXW11, CAV2, LACTB2, STRN4, EGF, HNF4G, RUVBL1, SYT4, COMT, GZMA, AIMP1, IFNK, HEY1, APBB2, C10orf62, DCBLD2, FOCAD, RIMBP3, ADRB1, P2RX6, FASTKD1, MARCHF5, SNAP91, USP18, POU2AF2, CEP57, CLPX, ADCY9, SEC23B, TMEM121B, SPRY4, KLLN, MAPK3, CCSER1, WDSUB1, SORCS3, MGAT5, HDAC3, LIPM, IMP4, GSTO2, FAM13A, ESM1, PPP1R3C, UNC5C, NDFIP1, NPM3, PPIL3, FAM13C, IFNA5, IFNA8, IGDCC4, NEURL1, NMI, MAP3K7, MRAP2, GPR153, GABRA4, ZDHHC8, DCBLD1, STMN2, DPP4, ARHGEF38, RPL7, SEC31B, LRRC74B, PITX3, POTEF, HYCC2, SEC62, RRH, BLNK, PIAS2, DLG2, CUX1, ANKRD6, OR6Q1, ST6GAL2, DMRT2, EAF2, NT5C, POLR3G, MAPK1, ARC, LYPD1, PDCD11, CCDC39, DNAJB14, AIFM3, PKD2L1, TRAK2, SAMD5, ARL6IP6, USP45, INPP5F, AR, ZFC3H1, USP46, TRIM8, TECTB, RUNX1, PRDX3, CYP2C19, PROX1, TTL, FLACC1, KRR1, GPD2, PNLIP, UBE2D1, STX7, STK39, HDAC2, ZDHHC14, DGCR2, CYP17A1, PM20D2, FOS, HHEX, SDF2L1, NUDT9, GABRB1, GAR1, HNMT, C17orf75, PCGF2, BMP10, SH2D4A, PDCL2, MRPL40, CCDC38, COL11A1, ESS2, NCOA2, TM9SF3, CEP55, PCGF6, PHIP, SMYD2, ARK2C, ZFYVE27, DAPP1, DLD, NFKB2, SLC38A11, TMEM165, RARS1, DRD1, PLAA, ELOC, SLC26A3, OR2A4, CACNB4, SFXN2, IFNA10, FAXC, ETNPPL, PRKD1, VTI1A, GRIN2D, CCP110, KRTAP5-9, TRIM40, TRAM1, HES3, GABRR2, XKR9, RIF1, DNAJC3, SELENOI, CALHM4, FHL2, DMBT1, LRRC37B, PANK1, ERMN, C9orf72, MANBA, TFAP4, C5orf22, GALNT5, POU3F2, COL21A1, CCN2, HSD17B11, TLL2, ERG28, DHX29, XIRP2, BDH2, ATRNL1, KLHL9, SLC9B1, NT5DC1, SPP1, SLC35G1, HMCN2, DSE, ANKRD1, DNTT, KPNA5, MTTP, CYP2C9, LYRM2, NAF1, LIPF, CYP2C18, CRISPLD1, GPR148, SLC20A1, CCDC116, ARHGAP15, CPN1, PSTPIP2, PIF1, BLOC1S2, STAC2, SLC35A1, DGCR6L, FAM107B, ATP5F1A, ERLIN1, GRIN1, IBSP, RAB11FIP2, OCIAD2, C22orf39, COMMD8, RPP30, DCAF5, NXPH2, SLC5A7, HSPA12A, SNX9, CYP26C1, CGA, KCNH7, ARL3, MBD1, SPMAP1, PHACTR1, TIFA, GPX8, RPL23, TLX1, PPM1L, KCNMB1, PRLHR, GZMK, SPOPL, SLC16A5, ZNF609, PHLDA1, CAPS2, NGF, SLC10A6, NOSTRIN, EXOC6, RRP12, GABRG1, ENPP1, WWOX, NOLC1, FPGT-TNNI3K, ST8SIA5, KIF11, IFNA16, IDE, MARVELD1, SH3PXD2A, KLHL32, CALM3, CBLL1, TFEC, CDKN2B, TMEM132D, NR4A2, CCNJ, PRSS35, MOCS1, MLLT3, PDGFRA, INTS12, TXK, DKK2, TCTN3, WAPL, FASTKD2, ARG1, DNAJC1, ZC2HC1A, TET2, ACVR1C, ARAP3, PIK3AP1, TCERG1L, ENDOD1, NAMPT, NRCAM, SAP30L, SORCS1, CFAP58, BBS5, IL38, CDC45, CRTAC1, LOC102724197, LARP7, DSPP, POLR3F, TANC1, OGA, POU2AF3, DHRS9, ADH7, ARVCF, PPRC1, KLF12, MSC, OSBPL8, TPBG, KLHL41, SRL, PAPSS2, UFL1, LRP2, ARID1B, CYRIB, IL1RN, MARCHF1, HTRA1, BTRC, UPP2, FBXL4, FFAR4, SYNCRIP, CFAP206, TDRD1, WNT8B, DAPL1, UBXN4, ERCC6L2, PNRC1, LIPA, PDHA2, MMRN2, NCKAP5, RNF14, MED23, ADGRB3, TNFAIP6, FAP, TRIM31, CFC1B, FGF20, IFT74, IFT43, FBXL3, DICER1, SRSF12, STN1, MINPP1, NUTM2D, GABRR1, RWDD2A, PSMD11, PPP2R5A, SLC26A4, GOLGA7B, TBCK, LGR5, EIF3A, EGR1, SPC25, ZAR1, NAV3, NDST4, GNG8, IFNA1, CYP2U1, PLPP4, BICC1, WBP1L, PLD5, FAM204A, BTBD16, TACR3, C10orf120, IFNA6, SIGLEC15, LAMTOR3, NFATC2, CACNB1, CNNM1, CYB5R4, IRAK1BP1, ARRDC3, LNX1, CTNNA3, PHC3, HAL, GKN2, KLHL23, COG5, SYT1, TBC1D7, C8orf89, GDAP1, RARS2, DNAAF11, LIPN, PMM2, MMS22L, CCNI2, E2F7, NKX2-3, MOXD1, PSMB3, CC2D2B, ATP6V1E1, PTPN13, SLC51B, TSPAN5, FUT9, PAX2, ADAM23, SEC61A1, GNPDA1, ARMS2, IFIT5, TIGD6, ZC3H6, ANKRD22, FAM229B, IFIT1B, ICMT, HLA-A, CSF1R, STRADB, MAP4K4, ADH1A, HIC2, RCVRN, LYSMD3, ZNF74, FMNL2, TMEFF2, ANAPC1, CCDC74A, RBM43, METTL5, OTOF, LIMCH1, ABCB11, GSDMC, SHLD2, RRAGD, MRPL43, PKD2, GCA, SDC3, FAM76B, ARL5A, TANGO2, GSTCD, SBSPON, PRKAR2B, SFXN4, GNPDA2, LCA5, TUBA3E, GRB14, MLLT6, ZRANB3, SLC8A1, ARK2N, SLF2, PCDH7, FBXW4, SCN2A, RFX6, TRIM26, MCUB, IKZF5, CETN3, POTEI, RGS9, SNCG, LRP1B, DIAPH1, PTEN, HABP2, LIPJ, ATOH1, GRIN2C, COL17A1, IQCB1, ARHGAP25, ELOVL3, KCNJ3, PRODH, THAP2, CASP7, EMCN, GALNTL6, SNX14, TSPAN8, IFNW1, ITPRIP, SMC3, TRAF3IP2, MTAP, SEPTIN8, PNLIPRP3, CALHM2, BCAP29, MAP3K19, CTAGE9, CBR3, PGM3, SHTN1, CDH11, ELOVL6, PWWP2B, ECRG4, PSTK, HSD17B13, ZDHHC16, CHD5, VPS26A, CNNM2, IFNB1, CECR2, CCN6, FSTL4, MBLAC2, TBR1, PHYHIPL, ABCG2, ACVR1, ARHGEF10, MCM6, KLHL8, TMEM126A, TACC2, EPB41L4B, HACD4, CPEB3, CDK5R1, FLOT1, GKN1, IL36G, CSRP2, HPS6, ASAH1, AFF1, PLCE1, MCMBP, FRYL, SULT1C3, NPY1R, SPARCL1, SMIM8, CSRNP3, SRCIN1, IFNA4, HADH, SGCB, NIF3L1, PDLIM1, HSPA4, ATP5MK, CCNO, UCHL1, PCM1, PPIG, VMA22, UBE2L3, LRRC19, GOT1, LIPK, ZNF704, CSGALNACT1, CACUL1, TICAM2, CDH8, GPR39, FRK, FRA10AC1, TAFA2, CALHM6, POLR1B, PGAM1, MERTK, CWC25, PSMD14, TEC, LBX1, RTN4R, ERVMER34-1, C6orf136, HDHD5, MTFMT, PHF20L1, SCN3A, ATP10D, DNAJB8, DOP1A, SOCS7, ADH5, EPOP, NOC3L, PDZD7, NKAIN3, SYTL2, MED15, RAP1GDS1, NPY5R, ADRA1A, UXS1, ARB2A, TMC5, POTEE, SMNDC1, KCTD9, PDE6A, RANBP1, TMEM126B, VWA2, STPG2, RPRM, SPARC, SLAIN2, MPZL1, NSMCE4A, LRRC66, DTD1, PLXDC1, AVPR1A, TMEM87B, NR2F1, MYOM2, TUBA3D, HAUS1, USH2A, ALDH18A1, SLA, TMA16, ADD3, SUPV3L1, FHIP2A, VPS35L, RAB21, IFIH1, IFIT3, AP1AR, SLC26A2, MYCBP2, BBS10, DRICH1, CALHM5, LOXHD1, NIPAL1, KCNQ3, PVALB, FAM25A, TTC21B, CXXC4, RAB3GAP1, SLC7A4, TCF7L2, PI4KA, TAAR8, PSD4, DZANK1, ZNF207, TRABD2A, RWDD1, GCG, BCKDHB, CCDC89, PLEKHS1, CISD3, BID, ASS1, AGBL1, PNPLA8, HPSE2, POMC, PLA2G12A, IZUMO3, RIMBP3B, SCN9A, BTAF1, PARP16, PPP1R11, PKIA

Column: srep39707-s2.xls-CE_results_human-Gene
Caption: Supplementary Data
Genes (1555): PDE6A, SMARCA5, FAM24A, LAMTOR3, IL36A, PLPP4, OPN4, SCN9A, GALNT7, HERC6, RBM20, GALNT5, CCP110, NRGN, APOBEC3A, FAM162B, GNLY, EEFSEC, IFNA2, ZNF223, TMEM121B, HSPE1, PLEKHA1, FSTL4, MT2A, NCKAP5, BZW1, PDE1A, OCIAD1, PLEKHF1, PIF1, TRAK2, ATP5F1A, ZNF83, SCFD2, CSF1R, CEP55, PPP1R10, SHTN1, IFNK, CCDC116, SNCA, ARID1B, DGCR6L, ACOT7, GPRIN3, CPN1, ARK2N, CDC45, RTL10, RPL8, DAPP1, CCN2, MYL12A, PDGFRA, PCDH7, SLCO1A2, ASAP1, TCTN3, ADH1C, DCLRE1A, NT5E, CGA, USP46, CYRIB, GOLGA8A, OTOP2, NDUFB8, FPGT-TNNI3K, FPGT, GPR22, TEC, DKK2, LBX1, GMPR, C4orf17, RNF213, RAB3GAP1, HSPA12A, SPOPL, LOC102724197, JKAMP, FASTKD2, KRTAP5-10, APOBR, MCMBP, TMA16, SCN1A, KIF11, FCHSD1, ADCY8, FIP1L1, CLOCK, CXXC1, POMC, CASP8AP2, BDH2, TMEM191B, DZANK1, LIPN, CNPY3, NPTN, TMED7-TICAM2, HDAC4, ADH1B, ARL5C, EXOSC1, CCR4, HNRNPU, IKZF5, DSE, GRK5, SOWAHA, SPP1, PLEKHO2, RIMBP3, DNAJB8, MINDY1, TERF1, CYTH4, LNX1, USH2A, MGAT5, TRAF3IP2, NAV3, CETN3, HYKK, ADRA2A, LAMB1, UXS1, CHUK, SYNJ2, CCNC, MYADM, CFAP206, BAZ2B, KCMF1, MYOF, PLD5, IMP4, YDJC, MLLT3, RWDD2A, SEC62, FGF1, SPATA18, ADH5, PSMD13, HAUS1, RALGAPA1, PIAS2, DCAF5, CCNO, RBBP9, MAP3K7, PPRC1, ASPH, CYB5R4, SELENOF, FEM1C, OTOF, PTPN13, GLIPR1, PARP16, HPGDS, AMY1C, RTN4R, ELOVL4, PLEKHS1, CISD2, ARL3, PTPRR, OR9I1, ITGB6, PABPC1, ADH6, R3HCC1L, SPARCL1, SRD5A3, WDSUB1, IFNB1, PLAT, CALHM6, TAAR8, HEATR1, MERTK, RHBDL3, TMEM126B, PLA2R1, IL13, SLC26A2, LZTR1, SYTL2, YBX3, TRMT2B, SDC3, ARL6IP6, BACH2, DNAJC19, USP18, PEX26, CNR1, MAP4K4, ABCG2, XIRP2, R3HDM1, IQCB1, RBM47, MEPE, MTPN, ACVR1, TG, CYTIP, CCN4, MLLT10, KIR2DL4, ZUP1, CLK1, GZMA, DCBLD2, MED23, MAP3K19, GSC2, CD302, RUNX1, PHIP, DENND10, AP1AR, ALDH18A1, LY96, PGM3, PROX1, KCNC2, SPARC, PAX8, LASP1NB, DACT3, IFIT5, COL17A1, NKX2-3, NPM3, SLCO5A1, CBR3, OR6Q1, MAN2A1, NBPF9, TLR1, RGS9, OXNAD1, BCL2L13, SLC18A2, HSPA4, PCDH15, CACNB1, MARVELD1, SLC68A1, RBMS1, TFAP4, ANAPC1, GPD2, NCOA2, FMNL2, FRRS1L, ST3GAL1, SNAP29, HMGXB3, DNMBP, CCT8L2, TRMT10A, NIF3L1, HIC2, PCGF5, CYP2C19, LCT, FAP, MMRN2, STK32C, POLR3F, PSTK, EPB41L4B, KRTAP5-11, EYA1, GLIPR1L2, HIF1AN, FAXC, SRCIN1, GGTLC3, TCF7L2, DGCR6, SMIM26, NAALADL2, RPP30, SMC3, FAABTP, FHL5, PDHA2, TSPYL4, SKOR2, FOS, ENTPD1, PDCD11, KRR1, CASP7, HECTD2, CPEB3, TMEM163, SLC10A6, LCOR, TIGD2, TAF5, H2AZ1, DSPP, RPP21, PTPN18, KPNA5, ARVCF, PNISR, WBP1L, MBD1, COL11A1, KATNAL2, RPS9, DIAPH1, TMEM196, UGGT2, RPN1, WAPL, GLUD1, MYCBP2, KIAA0825, ELOC, ZCCHC10, KCTD8, THAP7, COX7B2, RAB11FIP2, ABCC2, OR2A4, LYPD1, ABCF1, IFNA1, OAZ2, TUBA8, TXNRD2, VMA22, ZNF207, FBXL3, NAP1L1, CFC1, ANKRD2, CALHM4, MCM6, IFT74, CCN6, NMI, CALHM3, ARMH3, TSPYL1, PIGY, CENPF, AKIRIN2, TRABD2A, AKR1C3, BID, PYURF, FOCAD, HPS6, RARS1, KCNQ3, PRKD2, FHIP2A, C6orf136, NFXL1, PGAM1, SEC31B, GOLGA7B, POTEJ, TRIM39-RPP21, PAX2, GALNT13, COG5, MYL4, TRPM6, FASTKD1, FRYL, RIF1, TRIM31, CALHM1, NXPH2, DAPL1, IFNA5, DUSP5, TRAPPC3L, IFIT3, ZGRF1, DDIT4, SFR1, IL38, UNC5C, SPC25, TTLL5, SEC23IP, SFRP5, SERAC1, KLHL22, STAM2, PDZD8, ZC2HC1A, CDKN2A, UCHL1, TMEM70, VTI1A, KRTAP5-9, RDH10, RPL23, GRIPAP1, PKP4, NR2F1, SEC24B, TRAM1, CDCA2, LAMB4, ATAD1, CDH8, PPP2CB, NKAIN3, SLC4A7, ENPP3, NEUROG2, RGPD3, MICAL3, BLNK, NR4A2, MOB1A, MMS22L, MYO1D, CGAS, PDCL2, PLCE1, HFE, LIPK, TBR1, TNFRSF10B, SPG11, HS3ST5, METRNL, TRIM10, RBPMS2, ERG28, SKA1, ADAM23, SESN3, PSD, GNPTG, SUPV3L1, TKTL2, SLC26A3, ECRG4, CDC20B, SUFU, GSTO2, PPIL2, RPL7, EFR3A, FKBP8, PDZD2, CALHM2, PNPLA8, NEDD9, CLN5, CHD9, GPER1, OC90, NSUN7, TIFA, CFC1B, FLACC1, LARP7, PPP2R3A, PHAX, ARMC7, SCN2A, PHACTR1, MOB3B, BCHE, PMM2, ANKRD30BL, TBC1D12, OSM, FRAT1, ARHGEF4, PIK3C3, TRIM40, DLG2, HACD4, ARL5A, GZMH, CCDC74B, C10orf95, ZDHHC6, POU2AF1, SLIT1, ZDHHC16, NRM, HK1, IFNA7, MAPK10, NGF, NT5DC1, TNF, EMCN, PLAA, KCTD2, ACAD9, LOXHD1, PHYHIPL, GDAP1, CTNNA3, ADA2, PRKAR2B, C10orf62, NIPAL1, PRDM13, GABRR2, SLC51B, HOPX, MRAP2, UPP2, HSD17B11, SLC27A3, BBIP1, HDAC3, EMX2, PTEN, GCA, CUX1, COBLL1, UBE2D1, PSTPIP2, FOXP1, PIK3AP1, FGFBP3, ZDHHC14, SAMD5, SGCB, NUTM2D, CWC25, POLR1F, MICU3, BANK1, CFAP43, RNGTT, ORC2, IFNE, MED15, IL36G, DNAJC3, RAB21, VAX1, GRID2, SNAP91, BBS10, GYPB, MRPS28, TM9SF3, VLDLR, PWWP2B, UBE4A, COL10A1, RAD50, CNGA1, ADD3, MYOM2, B3GALT1, CCDC172, CUZD1, AVPR1A, MCUB, DNAJC1, KCNK2, SFXN4, SMYD2, SYT1, PAPSS2, ATP10D, STAMBPL1, PCGF6, RNLS, SDF2L1, PPDPF, HID1, FBXW11, ATAT1, STPG2, UBXN4, HDHD5, MBNL1, SLC35A1, SLC9B1, VPS26A, IFIH1, PSMB3, HPSE2, FRAT2, FGFBP2, EPOP, FCGR3B, HLA-E, CD38, BICC1, MTMR2, PLIN5, BCL2, SGMS2, ELOVL3, XKR9, SYNJ1, IL37, CSGALNACT1, CD24, GKN2, IAPP, GALNT3, KCNMB1, ACSM6, C6orf163, LIPM, SLC4A1, IL1RN, BAG3, ATRNL1, SUMO2, WRNIP1, IL36B, KYNU, PI4K2A, IL7, ENDOD1, GNRH1, C8orf89, SLC10A4, PUM1, ATP5MK, AIMP1, UFD1, ASAH1, GCG, UBAP1L, GOT1, TBCK, PITX3, SLC35G1, FBXL15, SLC26A4, PHC3, MTAP, TACR3, ACVR1C, MTFMT, KCTD9, HAUS2, PHLDA1, KLHL32, KBTBD13, GYPE, TPPP3, NPY1R, LDLR, SNX10, CCDC89, USP8, PPM1L, NFKB1, FAM229B, SLC39A8, HTR7, FBXO47, ARHGAP15, TBC1D9, ABHD5, EAF2, PDLIM1, NAMPT, YIPF7, GLIPR1L1, PPP1R18, FKBP14, SLC15A2, TIAL1, DARS1, SLC4A5, ZFC3H1, RNF39, KIF20B, ARHGAP26, GIMD1, TAFA2, ATXN7L3B, DHX29, ADGRF3, SCN3A, MDN1, SLCO1B1, HLA-A, CARHSP1, MRPL58, TMEM71, MOCS1, STAU2, DROSHA, STX7, RBFOX1, TRUB1, GABRG1, DYTN, LZTS2, GSTO1, AMER3, TENT5A, SMIM8, POTEI, ACOD1, RGPD4, CCNI2, TBX18, NCK2, CLDN5, NAP1L5, GABRB1, RPL22, WNT8B, LDB3, SACM1L, PNLIP, APBB2, CNNM2, SLC36A1, FKBP1A, TMEM87B, CNNM1, MSC, HSD17B13, CXCR4, CACNB4, RSPH4A, PRKDC, GRXCR1, STIP1, ELOA2, SNX9, IFIT1B, C10orf120, IER3IP1, TICAM2, THAP2, CBLL1, ARID2, GPR160, SCN7A, CKAP2L, CH25H, OSBPL8, CFI, TUBE1, SDHD, SELENBP1, HACD3, ACSL5, CACUL1, ZRANB3, ADGRG1, AMY1B, PPP2R5A, SCARF2, TPH2, HMCN2, ALAS2, INPP5F, TEK, SLC16A5, RRP12, ORC3, RNASEH2B, RBP4, PKD2L1, FBLN7, TUBB, CDKN1C, HERC3, NDUFAF4, OXT, POLR1H, YBX1, CBR1, IPCEF1, SLC6A4, ZNF609, CYP26C1, PTMA, LRRC74B, RIMBP3C, INKA2, FAM25A, AVPI1, PPP1R12A, FAM24B, NFATC2, HEY1, POLR3G, VAMP8, GSX2, CFAP58, PLGLB2, FAM204A, ABCB11, MRPL40, KCNH7, CLIC3, IFNW1, NUDT9, ARHGEF38, FAM168B, HDHD2, LACTB2, ME1, HABP2, ZNF74, DNAJB14, ATP5MG, HAL, ERVMER34-1, WWC1, ARMS2, TNKS2, PKD2, RCVRN, GJA10, MANBA, NSMCE4A, GP1BB, EFCC1, HIGD1A, DPP10, HNMT, TIGD6, HKDC1, FFAR4, NOSTRIN, LAMA4, HOGA1, CRISPLD1, RPL34, HDC, PDLIM5, LRRTM3, PRLHR, RFX6, SLC16A12, TNFAIP6, CYP2C18, PANK1, HS6ST3, KCTD12, C22orf39, GPX8, UTP6, SORCS1, LIPF, EIF3A, IL4, PAPSS1, UBTD1, RPRM, GDE1, TANGO2, WWOX, GABRR1, ADGRV1, LRRC37B, LRRC27, CDR2L, DRC1, NDFIP1, PSD4, ANK2, HHLA1, RND3, PLXDC1, CEP57, CFAP210, RASL11B, TFAM, ADNP2, DNAAF11, ABLIM1, CFAP92, CD3E, HMGN3, ROS1, MZT2B, SUZ12, SCD, DAAM2, CCSER1, CCDC74A, HHEX, CHD5, BTBD16, ST8SIA5, LIPA, ENO4, GP9, DMRTA1, PHOSPHO2, MYL1, ASCC2, CD8B2, ETNPPL, INA, XYLT1, DLD, MAML2, AHSP, POLR1B, CLTCL1, SETBP1, SLC38A11, NT5DC4, ZBTB10, MARCHF7, ELOVL6, GABARAPL2, RAPGEF2, SULF1, CUTC, UBALD1, NPY5R, TMEM132D, OTOP3, PNRC1, VPS35L, SSB, KLLN, VWA2, SLC7A4, SLC25A28, HBP1, SEC23B, PIK3CG, G6PC2, RBM43, ITPRIP, NDRG1, KBTBD11, NRAP, DOCK5, RRAGD, RUVBL1, MS4A7, PRPF40A, ELAVL2, CYP2U1, PPIG, MTUS2, DUSP6, CDKN2B, IL6, HERC5, BAIAP2, CECR2, DUSP1, TMEM242, CCDC38, SMNDC1, CYP26A1, EXOC6, HELLS, DELE1, BBS5, ABI3, TCERG1L, CRTAC1, PEX2, RGPD8, FBXL20, NRCAM, ADIPOR1, LRRFIP1, PIK3IP1, GATA2, CCDC39, FBXL4, GAR1, XKR3, FBXW4, ARG1, ZFHX4, AVP, AR, STRADB, ACTA2, PPIL3, PIP4K2A, LY75, CREBZF, SLK, LY75-CD302, SLF2, KDR, CALM3, ARK2C, CAAP1, SFXN2, FAM107B, FGFR2, IL1B, SHLD2, TTK, TRMT2A, PCGF2, FGF8, BMPR1A, KCTD3, KAZALD1, PRKD1, OXTR, ZFYVE27, SRL, MINPP1, ZNF483, TAAR9, DOP1B, VGLL2, AMDHD1, BORCS7, IFNA6, PPP1R3C, IFIT1, TXK, FTH1, PARD6G, TMC5, KCNIP1, C5orf22, KLHL9, ZNF57, TSSK2, MANEA, WDR11, ERLIN1, H2BC21, CLN8, ERMN, ST6GAL2, TRHDE, SFXN3, LEF1, ZC3H6, ESS2, IDE, PLEKHB2, FAM241A, HTR1E, GJB7, SRXN1, JMJD1C, DMP1, ACTR1A, SPMIP5, DRD2, PRODH, TANC1, DCAF16, PTGIR, SLAIN2, POU2AF2, GSDMC, DICER1, TBC1D15, GNG8, IL1A, SULT1C2, UBE2W, IFNA13, OSBP2, AMY1A, KLHL41, IL7R, CALHM5, SNX14, DPP8, CERS6, TTC21B, KRTAP5-7, FAM76B, INTS12, TRIM39, SPRY4, GRIN2B, TRIM26, STAC2, POTEF, PPA2, STRN4, LRIT3, LYST, THSD7B, IFNA10, FGF20, CTAGE9, RIT2, RAP1GDS1, E2F7, SEMA4G, ODC1, CCNJ, GFOD1, DMBT1, EPHA7, ARHGAP23, ANKRD6, TFEC, FRK, CLDND2, PPM1K, GNPDA1, BMP10, ADH7, GPR39, MLLT6, DCAF12, DCBLD1, RWDD1, BMPR1B, IRAK1BP1, MBLAC2, DPCD, C10orf88, ICMT, HSH2D, TPD52, TPBG, ARB2A, LIPJ, METAP1, FUT9, SLC4A10, KLHL8, LRP2, UBE2D3, IBSP, IFI6, NFKB2, SH3BGRL2, STN1, MORN4, TREM1, AFAP1L2, FLI1, ENPEP, SYNCRIP, TLX1, PDCD4, JPH1, DTD1, BTRC, HNF4G, SLA, TSPAN8, ZNF518A, PCDH1, DMRT2, CASP8, COX15, ANKRD44, TSPAN5, PI4KA, CSRP2, SESN1, DDX39B, FRA10AC1, FKBP5, DNTT, STMN2, GAS7, TACC2, LDB1, POU2AF3, SLC25A18, OSTC, CAV2, RELL2, PLA2G12A, CWF19L1, RHOT1, CLPX, PDE6C, NUP43, GALNTL6, GNL1, ZC3H8, SLC14A2, SULT1C4, ARHGAP25, IFNA14, TBX1, FAS, TMED7, MDC1, C4orf36, DNAJB9, SLC20A1, COPRS, ADH1A, MXI1, PNLIPRP2, MYC, POTEE, KIT, FXR1, ANKRD1, PI15, ARAP3, NOLC1, SHOC2, DUS4L, ATP11C, PRR3, KCNJ3, LYSMD3, CYP2C9, SPMAP1, IFNA4, MRPL43, TSTD3P, LANCL1, HTRA1, GNB1L, AKIRIN1, PLAUR, POLL, KCNB2, CORIN, MDH1B, SELENOI, HES3, RNF14, SBSPON, ANKDD1A, INTS8, CTSW, RAB7A, CRKL, GABRA2, KCNIP2, TMEM165, GPRC6A, DPP4, NELL2, TRPA1, NEB, UBE2L3, GPR63, FIGN, DMRT1, ARHGAP19, SORBS1, UGT8, SLC9B2, SLC24A2, SLC6A8, UBR3, KLF9, IER3, FHL2, SLC14A1, LRP1B, GRID1, AGBL1, LDLRAD4, RGS2, SH3PXD2A, CCDC186, TFG, CDH11, PPP3CA, FAT2, IGDCC4, LRRC66, ELOVL5, IFNA21, ERCC6L2, CDK5R1, NEURL1, COL25A1, LASP1, IFT43, KCNK18, DDIT4L, UBE2J1, ZDHHC17, DRD4, SORCS3, KLF12, THAP5, TTL, ADCY9, SIGLEC15, RAPGEF5, KLF4, NOC3L, PRDX3, POU5F2, YPEL1, ATP6V1E1, NDST4, PSMD11, MMRN1, EGF, MOXD1, AFF1, IFIT2, SOCS7, MTTP, CREBRF, SYT4, GKN1, RIPPLY2, ASS1, CCL5, CX3CR1, LIMCH1, NHLRC2, GH1, CCDC148, REV3L, PDZD7, NUTM2A, FAM13A, OGA, IFNA8, SH2D4A, CAPS2, IFNA16, CENPE, LGI1, SULT1C3, FAM13C, SETD4, CYP2C8, ADGRB3, CFAP53, USP45, MARCHF5, ATP5PD, ACTL8, PDCD7, DSTN, SLC25A1, S100A12, ZNF704, DGCR2, CYP17A1, DHRS9, RIMBP3B, EPG5, PYROXD2, PCM1, XPNPEP1, TMEFF2, CC2D2B, PCDH12, DYNC1I1, MRPS18B, RNF207, PTPN14, CUEDC2, MARCHF1, PRSS35, CWH43, KRTAP5-8, QTMAN, GPR153, SQLE, KIF3A, POU3F2, ATP5PF, METTL5, IL36RN, CD160, PYCARD, NT5C2, FBXO7, CCDC71L, GZMK, OPALIN, GABRA4, KLHL23, IGLL1, RPEL1, GNPDA2, SEC61A1, SNCG, DCUN1D4, CSRNP3, ADRB2, EIF4E, TLL2, COMT, TUBA3D, CHIC2, RASL12, HIRA, C9orf72, ADRA1A, MZT2A, SEPTIN8, TGFB3, ZAR1, COMMD8, TECTB, PRDM14, PM20D2, EQTN, GBF1, LRRC19, HBEGF, ANKRD9, FKRP, KCTD6, ADRB1, TMEM191C, HDAC2, ARHGEF10, UFL1, HAPSTR1, GRB14, ALPK1, ATOH1, IBTK, TUSC1, BCKDHB, ATE1, COQ3, MMS19, TBC1D7, DOP1A, HADH, RHOC, SMARCAD1, LCA5, HYCC2, MARCKS, DRICH1, OPRM1, TRIM8, SPG21, NANOS1, PSMD14, PNLIPRP3, LGR5, ZNF91, POU2F1, IL17RA, TANK, ANKRD22, GAB4, PNLIPRP1, CHCHD5, ADH4, UBE3D, ARRDC3, PTPDC1, ENTPD7, IFNA17, ZNF292, TUBA3E, ARHGAP24, GSTCD, FLVCR2, ZDHHC8, GUF1, CEP162, HBD, SMPD4, GPAM, PHF20L1, CCNT2, OCIAD2, SLC5A7, BCAP29, CLVS1, FLOT1, RTN4, RAB6C, CISD3, IGDCC3, ENPP1, LOXL4, OR9Q1, GPR148, TET2, ADIRF, CASP6, TES, ESM1, NBPF10, RGS10, C17orf75, HPS1, TRIM15, RARS2, IZUMO3, USP7, RRH, ACMSD, RANBP1, BTAF1, LRRIQ3, GFRA1, AS3MT, HEMGN, NPNT, PPP1R11, SPRYD3, FYN, CCDC188, CXXC4, SPACA1, BLOC1S2, PKIA, NT5C, NAF1, NMU, CILP, TMSB10, LYRM2, RPL19, MFF, UBE2B, LTA4H, RFPL4B, MCIDAS, SRSF12, AIFM3, PIP4K2B, TDRD1, STK39, TMEM126A, DGCR8, SERPIND1, DHX16, P2RX6, DMRT3, HLA-G

Column: srep39707.nxml--Gene_information
Caption: ARC, dopamine and BDNF as the top candidate genes and molecules related to music (**Table 2**)  Top 30 candidate genes related to music identified by CEGene symbolEGR1CortisolFOSFOXP2ARCDopamineBDNFNoradrenalinGRIN2BSYT4PHIPMAPK10DRD1SNCANR4A3IRS2ARHGAP24MTMR2NR4A2DUSP1DUSP5PKIAPNISREstradiolTET2UBE2D3FAM13ANUDT9DOPEY2NTRK2
Genes (26): DUSP1, IRS2, DUSP5, NTRK2, ARHGAP24, ARC, SNCA, PNISR, MTMR2, SYT4, UBE2D3, FAM13A, FOS, DRD1, BDNF, TET2, NR4A3, NR4A2, NUDT9, PKIA, PHIP, GRIN2B, FOXP2, EGR1, DOP1B, MAPK10
